Paper: PMC12857372
Source: Rummagene, which extracts columns of genes from supplementary tables. Genes are given as human symbols even where the study used another organism, and not in the table's order.

Column: main.nxml-Table_4-Name
Genes (6): MMP9, EGFR, IL4, IFNG, PPARA, IL6
